Source: Rummagene, which extracts columns of genes from supplementary tables. Genes are given as human symbols even where the study used another organism, and not in the table's order.

Genes (9): ATXN1, ATXN3, ATXN7, CACNA1A, ITPR1, PPP2R2B, PRKCG, SPTBN2, TBP
Column: v1.xml-Table_1-Unnamed_0

Paper: PMC7593894
